Source: Rummagene, which extracts columns of genes from supplementary tables. Genes are given as human symbols even where the study used another organism, and not in the table's order.

Genes (5): CTC1 POLA1 POLA2 STN1 TEN1
Column: 41594_2022_766_MOESM10_ESM.xls-Corrected_ResiduesXLMS1-Unnamed_1; 41594_2022_766_MOESM10_ESM.xls-Corrected_ResiduesXLMS1-Unnamed_4; 41594_2022_766_MOESM10_ESM.xls-Corrected_ResiduesXLMS1-Corrected; 41594_2022_766_MOESM10_ESM.xls-Corrected_ResiduesXLMS1-Unnamed_9; 41594_2022_766_MOESM10_ESM.xls-Corrected_ResiduesXLMS2-Unnamed_1; and 15 more

Paper: PMC9371972
